Paper: PMC6358519
Gene lists read by software from the paper's tables and supplementary files (Rummagene). Names were converted to human gene symbols, whatever the organism studied; row order is not kept.

Column: v1.xml-Table_2-Gene
Genes (5): ATF6 EGR1 THY1 EGR2 ATF4
